Paper: PMC6855215
Source: Rummagene, which extracts columns of genes from supplementary tables. Genes are given as human symbols even where the study used another organism, and not in the table's order.

Column: js.2019-00306.nxml--Gene
Caption: of 27 (22.2%) individuals with a clinical diagnosis of CGD (Figs. 1 and 2; **Table 2**)  Overview of Clinical Features and Pathogenic Variants Identified in the Study CohortSRYDMRT1NR5A1DHHNR5A1aPossibly damaging (0.904)DHX37bDHX37
Genes (5): DHH DHX37 DMRT1 NR5A1 SRY
